Paper: PMC9845287 (part 2 of 3)
Source: Rummagene, which extracts columns of genes from supplementary tables. Genes are given as human symbols even where the study used another organism, and not in the table's order.

Column: Table1.XLSX-Table_S18_DMR_Black_American-Unnamed_13
Caption: Click here for additional data file
Genes (1571): ZIC1, UBTD1, TOLLIP, SRPRB, SUB1, TMEM266, CMIP, ATXN1, RAB37, EBF2, SEMA3D, CCDC13, SMURF1, PNOC, TESC, SLC25A18, IL32, FIGN, HIPK3, SBF1, MAP3K11, SMAD9, TMEM132E, FNBP1, MSRA, SCN3B, PRDM13, GRM6, TTC28, DEFA4, DAB2IP, ASPG, DMTN, IL1R2, LRP5, DHRS4L2, BOC, IL1B, NEK6, TMEM51, ADHFE1, EPHA6, DENND3, SNX8, RERE, RFX1, BRDT, WRAP73, ST3GAL2, LMTK2, GALNT17, PHYHD1, CRADD, TBX15, MAP7, ANKRD33, MGRN1, SNORC, FAR2, KLF7, ODAPH, EEF1A1, P2RX1, DEF8, FXYD4, ZMYM2, LSM1, HEBP1, ABR, PAPSS1, GJB2, FGF14, SLC6A4, THRA, MYO18B, RIN2, GRM2, SPOCK2, LMO2, TRIP6, ELMO2, GIPC1, DNAAF9, FAM120B, LRRC69, GP9, KCNN3, RASGRF1, SIPA1L1, LRRC4C, LEPR, MSH6, SALL1, FOXG1, LST1, MRPL16, BRI3, CPNE2, ALDH5A1, DOCK1, SPRED2, HTR3A, CTBP2, LTBR, NLRC4, SORCS3, DGKZ, DPP10, HNRNPU, AGBL5, OGDHL, PPP1R13B, GABRB3, CBX5, TNFSF4, EAF2, CASZ1, MAPK10, DDR1, KCNH2, CNTN1, SEMA4A, C9orf78, CPE, XXYLT1, HPGD, SYNM, GALNTL6, NOD2, RANBP17, KCNE1, TGFBRAP1, KAT8, DDIT4, SDS, FXYD7, LHPP, TTYH3, MLLT3, CADM1, BCAR3, SERPINA1, SEC23B, GRIA4, ACSS2, PCMTD1, TNFSF13B, CERS6, UBR4, TPRA1, EWSR1, CNRIP1, GCA, PRDM16, LHFPL4, ANXA4, NIT2, PRR18, RUNX2, DPYSL4, PRLR, GDF2, ZNF572, TNIK, DHRS12, DLGAP1, COL1A1, MYRIP, COL20A1, MMP14, SLC43A1, ALPL, TIE1, TNF, NSUN7, PLD2, ZBTB32, RAB13, NXN, PLEKHA7, SPECC1, BCL2, GRIK5, ATG13, TKT, FGR, CSGALNACT1, APOH, SLC43A2, CAMK2A, PDLIM7, ARHGAP26, CPT1A, NRG1, MYB, PIK3AP1, SLFN12L, GHR, TRPC6, FURIN, CLVS2, TEF, MAB21L4, ACSS3, THUMPD2, GALNT1, SPIDR, CYRIA, IL21R, CHD9, CCDC150, CD59, SLCO3A1, CCND2, ITPR1, ANP32A, SERPINB6, NCOA4, UBE2E1, RBM47, FUT9, MAP2K1, TRIM15, STAU2, CD72, SLC11A1, SUSD1, CHST11, BTBD3, GRAMD4, GPRIN3, SORBS2, UBE2U, LTB4R, CLXN, ST6GAL2, AFF1, PI4K2B, CDC16, CDC20, CAB39L, SIRPB2, GRK2, SH3TC1, SALL2, TNS1, SYT1, SHC1, TRPM1, PRKCD, CXCR2, GSE1, IFNGR2, JPH4, SLITRK5, TNFRSF4, RHBDD1, VNN1, SLC12A7, CADPS, ZBED11, FAM193B, TEAD1, TLR4, SVIL, DRC1, PRAM1, AGAP1, CAPN14, IKZF1, C13orf42, TTC23, SLC49A3, LMTK1, EDNRB, SHANK3, METTL6, YWHAG, AGO2, SORL1, NTNG2, ZNF608, DYNLL2, KLHL26, ZNF787, HIVEP3, ZSCAN2, PISD, ABTB3, LZTFL1, H6PD, CTIF, LRRC8B, SIGLEC15, TNFAIP6, CAPG, SEMA3C, PDZRN4, CD247, RASA3, RGS22, GRHL2, SEMA4B, SPSB4, SLC39A4, IPCEF1, MYO1C, SLC6A20, ITM2C, BMP4, PRKRIP1, MAD1L1, TTC39C, VWA8, ZFP2, PHLPP1, RAP1GAP2, PIEZO1, EGFL7, PRKAG2, CLDN15, KSR1, RREB1, CASP10, TTC7B, CDYL, RCAN2, SYTL3, STAT5A, IRF6, ARSG, ANKRD13D, GALNT15, ZNF804A, NPLOC4, SSBP3, CACNA1H, MARCHF7, SLC35D2, TUB, PTX4, CDH26, HTT, APP, SYNGAP1, CHRNB4, ECRG4, CD82, DCUN1D1, NCKAP5L, COL11A2, INTS15, GLRB, STOX2, ARMC2, NFATC2, TGM7, ALAS1, RNF19A, L3MBTL4, SHROOM3, GRB7, MKNK1, TGM4, ST8SIA1, NOX4, SH3BP5, HAS1, CHLSN, ACOX2, GFOD1, WAC, ZBTB34, OTOA, SORCS1, GALNT9, ATP5MC2, HRH2, NTNG1, NKIRAS1, GNG7, DSC3, GSTO1, TNKS, WDR37, BRD4, ADD1, IRX2, VPS18, OSTN, MPO, TNFAIP3, TIAM1, ALDH3B2, ECE1, NLRP3, TP53I11, RGL3, TNK2, SYNDIG1L, SNX27, MED12L, KCNK18, CTSZ, NIBAN1, UBASH3A, NKAIN4, NANOS3, FMO1, LIMK2, RUNX1T1, SLC15A3, CACNA2D4, SPARC, SEMA5B, MAML3, LGALS12, TTC6, KCNS1, VRK2, NSMCE2, KAZALD1, NXPE3, SMARCD2, ZFHX4, PYGL, MOV10, ZFP36L1, DNAJC6, KIAA0319L, TGFB1, ADGRL2, PVALEF, LRIG3, DCTN2, SH3BP2, LYPD1, HGS, RMI2, VGLL3, ERLIN1, PRR5, ANKRD34A, TNFRSF11A, SEPHS1, UPF2, CCDC106, UTRN, CR1, ALS2CL, ZBTB25, TNXB, LTA, GSTM2, ARTN, UPK3A, C1orf162, GAB2, ZBTB4, WNK2, UNC80, OSBPL5, ECPAS, PRRX1, FAIM2, CDH18, LAMA3, EYA3, GAL3ST3, RPL3, RHOJ, MARCHF6, TAFA5, IL16, SIM1, ETV6, MSX2, TRPV4, TMEM144, GALNT13, SVEP1, KCTD2, APPL2, TBX6, ZNRF1, MINDY1, FHL3, CYP27C1, PDGFC, LITAF, MTARC2, SPATC1, SYNJ2, AZGP1, NFIC, HMCES, PPP1R9A, GRB10, MCCC2, MCTP2, PLCH1, INPP5J, ADCY2, KCNQ1, SERTAD2, IQGAP3, MAL, SORT1, ITPK1, TCEA2, MTHFD1L, SLC8B1, ARHGEF10, S100A9, TBC1D22A, FAAP100, DENND2B, PPM1J, VILL, NCLN, PALMD, PTPRF, AMDHD1, MTERF1, RNF180, ACOT11, CACNB4, CCR2, SMARCA2, EHD1, FANCC, MTCL1, KCNIP3, DOK2, NDRG4, ELMO3, RGS20, ANKRD17, SPPL2B, UGP2, ZNF516, LZTS2, DPYSL3, OLR1, RASEF, FES, CDK6, KLK4, WDR25, DOP1B, KCNE4, HIBCH, TXNRD2, KLF5, CEACAM21, AVIL, CAMKK1, HOXD11, VWC2, MRPS21, TFAP2C, SORBS3, ZNF462, HMGCLL1, CYB5R3, ZNF638, PRTN3, TMTC1, LCOR, GPR160, SLC25A25, EYA4, SLC32A1, FZD8, CADPS2, DOK1, CSTPP1, MOB3A, DNMT3B, TMEM273, WHR1, IGFN1, NAGK, PREX1, KAT6A, PHACTR2, RIPOR1, TRIM40, GALNS, MAEA, CMTM7, TMEM52B, CTTNBP2, TBPL1, SEMA3B, TBC1D2, UNC79, OTOP3, TCF4, SLC22A17, TSPO, TRIM2, GANC, ZAP70, KCNK12, RNF39, SLC23A2, CDC50A, TYROBP, SPAG4, PLEKHA6, IGF2BP3, TRAPPC9, KRT15, CLMN, PCSK2, NOD1, AIF1, SETD5, ATOH1, RAB40C, HPGDS, CYBC1, MMP17, HTR1B, PNPLA2, PHACTR4, NSMCE1, RAB32, ANAPC10, HIPK2, ZFR, TMEM216, ILRUN, ARRDC4, NDRG1, BACH1, NSFL1C, IQANK1, TEX30, WNT3, WDR46, JARID2, CASP6, RHOD, CTTN, ATXN7L1, SMOC1, TNNC2, ZDHHC14, QSOX2, PGK2, B3GNT7, TRABD2B, POU4F2, ACACA, GLT1D1, IFFO1, RSAD2, AKAP7, HRH1, HSPA4L, SNTA1, THBS3, MEF2C, B4GALT6, DOCK10, CELF2, SLC6A3, NR4A3, PPP1R13L, ADORA3, AADAT, CORO1B, SCN5A, ICAM2, ADGRV1, GRM4, LTBP1, ROBO2, TFIP11, SHISA4, SHANK2, TACC3, MAP1A, PLA2G7, BIK, C19orf38, PCDHB5, SYN3, PARM1, PDXK, SLC12A9, ZFP57, P3H1, RAP1GAP, CCDC81, KCNAB1, RHOBTB1, BIN1, SDK1, RIPPLY2, CSRP1, DPYS, IL17RD, MOK, RTN4, C11orf97, GABRG3, EBF3, SEMA3E, SLC45A4, KLHL21, SIK3, SMCO4, COL2A1, MYO18A, PIAS1, SLC16A14, FASLG, PRMT2IP, PRAME, SLC13A5, CA4, HS3ST1, MCTP1, ZBTB46, HSD17B8, FAT1, CFAP97D1, LUZP2, MARCHF8, CDH8, CNKSR3, TIGD4, SCARB1, ACSL1, EGLN3, MYBPC1, NKX3-1, TBXAS1, LGI1, SYNE1, POU5F1, SERPINA10, SLC2A9, NOTCH1, BLM, SEPTIN9, IRF8, PCNX2, TMEM232, IRAG1, GABRR1, JDP2, RGS12, METTL22, LRAT, CARD18, DBN1, UMODL1, ARPP19, DOCK2, H2BC14, KBTBD11, CEP41, PHC2, PSMB8, CIAO3, PPP2R5C, ODF2, ANKS6, THEMIS2, CUX1, RHOG, RPN1, ADGRG3, RAD54L2, ERG, CTDSPL2, STARD13, TREM1, MFSD1, USO1, SORCS2, PRR15, CASR, FOXR1, PIK3R6, ZNF598, CABIN1, ACTN3, ATF6B, EN1, ZNF710, NCOR2, GALNT14, ATXN2, MASP1, VGLL4, LIMK1, PLXDC1, GOLGA3, KCNK9, ADAM12, ABLIM2, PDE1B, SCARA3, RIN3, DIPK1A, COX19, SLFN13, DHTKD1, PARVA, CDH5, GUCD1, GCNT2, WDR72, P2RX7, NPM2, FAM194C, GALNT2, RANBP10, NKAIN3, SLC11A2, SLC39A10, ZNF568, MPP7, CCDC9, SAMSN1, MEOX2, DNAH9, PIK3C2B, FOXA1, MEOX1, DACT2, ANO1, SPG7, IRF5, CEBPE, PRKCZ, SMARCD3, PDE2A, CDH20, FCN3, MYT1, AMPD3, CACNA1C, RALGDS, SKIDA1, CREB3L2, GORAB, NINJ2, ASIC1, MAML1, SDK2, PFKFB3, SFMBT2, TRIO, IFI44L, WDR49, VIPR2, PLK3, CCNA1, SWAP70, ESR1, BID, BCL2L1, GDNF, CSF2, COBL, ROBO1, CLDN16, STX5, ELANE, VOPP1, LYRM4, CACNG8, GNGT2, NR1I3, RAD52, FBXL18, FCGR2A, SLC25A29, RADIL, LRMDA, PLPP3, ARHGEF11, ADGRL4, EIF2B5, SLCO4A1, TBCA, SELENOP, OTOG, DPEP1, CORO1A, DLG2, ANKRD28, BPIFB1, RSPO2, MGAT5B, PITPNM2, SIAH2, MARCHF1, GSX1, DYSF, VPS53, TECR, PHYHIPL, TPPP3, SAMD13, SLC12A5, C2CD2, MGAM, HSPB6, SLC20A2, MLLT1, PRKCH, SEZ6L2, PNPLA8, CMTM4, MYO9B, NDNF, BATF2, SLC17A7, SLC6A2, MFAP4, KITLG, CPED1, PHOX2A, WNT9B, BRF1, RGP1, SRGAP3, ATP6V0A1, ESRRG, LOXHD1, VAC14, CHI3L2, GCC1, COQ2, PI16, CNTROB, SLC6A13, CARD9, ARHGAP27, PODNL1, SERPING1, PACS1, CALR, PSEN2, CFD, COPA, PFDN5, SUOX, VMO1, SULT1C4, PRSS50, DRC4, TNNT3, SYVN1, SDCCAG8, C1S, RARA, TTC7A, PPARG, FAM53C, PLTP, MEGF6, TBC1D16, CCDC182, ARID5B, P4HB, LMO4, PWWP2B, TMCC1, ADGRA1, GPT2, ANKRD11, CCDC88C, FYB1, MEIS1, RASGEF1B, UNC5D, GPX3, SHC2, POLN, AZU1, WBP2, S100P, OSCAR, FRMD5, TNIP3, GATM, USP44, MAN1C1, ACSF3, TENT5A, FIS1, LAMA1, NRDE2, CD63, RBFOX2, ADTRP, DTHD1, CFAP69, CXCR4, PLXND1, UPB1, ATP1A4, SYDE1, KCNIP1, FEZ2, CPNE6, PIK3R1, CPNE8, ANGPT4, PCGF3, KIAA0586, DNAJB6, GLP2R, CCL28, PIWIL3, AGL, C5orf63, PRKCE, TENM4, KLHDC8A, CYP11B2, FAM107B, SLC22A8, TG, TCP11L1, LSAMP, HES2, MBP, CLINT1, SIPA1L3, ZFYVE28, ADARB2, SYBU, CLASP2, BMAL2, CD22, NYAP1, ZMIZ1, ZNF835, SH2D6, SMCO1, S100A16, CSF3R, SPEG, LRP1B, LCK, RPS6KA2, CHRNA7, IQCE, EPS15L1, BCL9L, CREB5, LPL, PM20D1, PSD4, STIM1, LRRC43, PABPC4L, CTNNBIP1, TRMT1, PLEKHG3, NR1H3, NR1I2, TNIP2, CHCHD3, ZSCAN18, SLF1, S1PR1, VTI1A, ITGB6, HLA-E, NUAK1, SFXN5, TSPAN16, DOCK9, ABCC1, WWOX, SLC24A4, CDH7, RXRA, UBE2Z, TRIM31, MARK3, GRM3, WBP1L, CYB561, TLCD3A, TFCP2L1, CACNA2D1, NIPAL3, GP5, SALL3, ELOVL6, CD34, RGS3, MCIDAS, CFAP65, LDLRAD4, PYHIN1, DYNC1H1, NID1, SLC37A1, ANKFY1, GCNT1, ABCC5, FGG, FGGY, PXN, UBAC2, DIP2B, PMEPA1, CLEC14A, C4orf17, GYPC, ERBB2, KCNH7, XYLT1, MAP3K6, PKD1, ERICH6B, SIT1, OSBP2, PFKFB2, CTNNB1, TOP1MT, ATP2A3, CLGN, LY6G5C, BCR, N4BP1, ARRB1, ANKS1B, SLC6A11, FBP1, RUNX3, CACNA1B, DHRS9, SERTM1, CRISPLD2, ANKRD55, CNTNAP2, FAXDC2, NFIX, PF4, AGBL4, RNF220, PTPRU, SGTA, IL24, NLGN1, CD226, DHX29, PDE4D, LYST, F2RL1, CNTFR, ZCCHC24, CASQ2, TPM2, AFAP1L2, NXPH4, CBX2, MSX1, SBNO2, RBPJ, STAB1, TFDP1, CLIC1, INPP5B, RABGAP1L, ADGB, VSTM2A, NSMAF, BMF, GULP1, FAT4, NDUFS2, COL9A3, FCGRT, DAPK2, FOXO3, CUBN, PTGFR, RCC2, ITK, PLXDC2, CHD5, HDAC7, CLCF1, GRID1, BEST1, DNAH6, ADGRB2, ZNF454, NTHL1, ADPGK, MYO3A, HCN1, ADAMTS13, MMP2, RAVER2, ADCY9, PJVK, HGF, FAM124B, LRRC47, SYK, MGAT1, FAM168A, ENPP6, MBNL1, RNF144A, GSN, SNX29, MFAP3L, CALN1, PLD3, TMEM108, AGAP3, RNF175, PARVB, EFEMP1, TNS3, PDHX, UGGT2, MAP4K2, S100A8, NIN, NRXN3, WLS, CORO1C, SH2D3C, THADA, PASK, KCNA4, TUT7, NARS2, KCTD10, LY6K, PLXNB1, SLC48A1, FANCA, ACVR1, CPEB1, GPR20, GABBR2, TMEM121, CNST, GRIA2, PHF21B, SLC8A3, PAPLN, KIAA0513, ZNF471, NCALD, PDE7B, CDH16, PFKP, CYREN, RBM19, DUSP6, MS4A6A, MAEL, SLC49A4, CAVIN2, WDFY4, PRCC, LRATD1, COL16A1, TOX, SPI1, NTM, NT5C2, ARHGAP24, SP7, AMPD2, CARS2, GRIK1, HPSE2, SEMA4D, AAK1, NAA50, PILRA, ALX1, OPRK1, LPCAT1, PF4V1, WNT5A, WIPI2, C8orf44-SGK3, RASSF1, SIRPA, CDK2AP1, ZSCAN1, XRCC3, FSIP1, CAMTA1, TBC1D14, C14orf132, DIP2C, ZEB2, OSBPL1A, CABP4, GPD2, SHISA6, CLDN18, HK3, SKI, GABRG1, PDE4DIP, MANSC1, LAX1, OXER1, SPON2, SYDE2, SPOPL, SPINT2, PTK2B, INPP5A, WNT6, KRT85, SMTNL1, PGLYRP2, GRP, GNL1, PARP10, AGTRAP, HS6ST3, ASGR1, DCPS, CCL24, IRAK3, KCNK1, FOXP1, NETO1, CDH2, NFAM1, GNAO1, HOPX, FRMD4A, DGKI, SPON1, EPHX3, MAP3K20, SMG6, AUP1, FNIP2, ASIC2, TGIF1, TNK1, SH3RF3, FOXN3, VAT1, RAI1, NR3C1, SLPI, CCDC9B, BRD1, AKAIN1, HHEX, USP36, FFAR2, RASSF5, CRHBP, EDEM2, ACKR3, HMX2, HLF, PADI6, ISCA1, SLC22A4, FAM13A, MAN2A2, POU2F2, IL31RA, ZNF175, SOX5, IL40, ALPK3, XKR6, BATF3, CEP170, RPS6KA1, TRAK1, LINGO1, RNF166, WNT16, YIF1A, NRIP1, PXK, CREB3L1, LGR4, IGSF9, DHX16, TSPAN4, DNMT3A, MSRB3, TM4SF4, COMMD10, MPZL1, MED25, MAP3K9, ANPEP, NSMF, HK1, SRCAP, KLF6, GRID2, CLEC4A, LDAF1, FOXK1, TAGLN3, RAB2A, C14orf119, SCGB3A1, BNIP2, LEF1, PLA2G2D, DGAT1, UBASH3B, ARHGEF7, HCAR1, NR1H4, ZNF135, ANTXR1, PDE1C, MEGF10, LIMS1, NR2E1, CRTC3, OBSL1, MICAL2, CTPS1, CXCL6, POR, ZNF423, KDM2A, CHN2, ACRBP, ZBTB16, TNRC6B, GRM7, AVPR1A, SNAP23, IRS2, TNFRSF1A, GRK4, RAB34, FIP1L1, CXXC5, NOS1AP, HSF5, SDHA, GLI2, CYYR1, SCUBE1, BLK, FAM171A1, RASGRP4, DPP6, PREX2, CLU, OR2I1, CSTA, MSI2, QPRT, BCL11A, KANSL1, CPNE5, SYT8, L3MBTL2, CLEC2D, KCNA3, KIAA0930, WNT2, RNF4, CBFA2T3, UPP2, SLC17A9, MARK2, HDAC4, CHD3, DONSON, ZNF592, ZC3H7A, SH3BP5L, POLA2, IKZF4, EHF, POU2F1, ASCL4, PCDH7, PACSIN2, CSF1R, ADCY7, RBP3, MNDA, TRIM27, BAX, RNF216, GAS7, GPR45, TAOK3, DLX3, ERI3, GRIN2A, SIGLEC10, SLC22A11, MATN3, USP7, TCEANC2, GIPR, DDR2, BCAM, MCF2L, AREL1, PHKG1, TCF7L2, ELMO1, SNX10, AOPEP, SEL1L3, MDFIC, DLL3, MS4A3, NKX6-1, MARVELD1, ELAVL2, HCFC2, ZNF217, TPM3, MAML2, PODN, CDHR1, SLC7A5, ITGAL, ELL2, KCNJ15, HIC1, CFTR, NYNRIN, IL10, SFRP2, LTB, SYT12, KDR, GMPR, FYN, PDGFRL, KMT2D, FGD4, ATP11A, TBX21, MATN2, DAGLB, CDK18, AOX1, TSPOAP1, BABAM2, NPR3, KANK1, LSP1, FABP6

Column: Table1.XLSX-S19_DMR_Black_American_CpG-Unnamed_8
Caption: Click here for additional data file
Genes (7): FOXI2, CTSZ, DUSP6, CDK2AP1, CLU, SPI1, ARID5B

Column: Table1.XLSX-S20_DMR_Hispanic_Latino-Unnamed_13
Caption: Click here for additional data file
Genes (1224): RNF19A, HOXD12, OPCML, DYSF, HSF2BP, ZBTB22, NLRC4, STAB1, LGR4, PILRA, MCTP2, TNK2, ZNF454, RAP1GAP2, PITPNC1, TCF4, MAP3K11, ADAMTS14, HMGA2, PAM, EPB41L3, ESR1, AP3M2, NAV2, PPARA, PXN, ANKRD33B, CCDC150, MEIS1, PLTP, TLL1, TBC1D22A, LSAMP, ZDHHC11, STRADB, GREM1, ACVR1, SH2B3, CNTNAP2, ARHGEF3, SLC8B1, LHX8, UBE2E1, SMAD3, PGR, AGAP3, CHRNA7, LPL, ADAM12, MYO3A, MAN2A2, LRP1B, DRC1, OSGIN2, NSUN7, CIART, ANKRD13D, PCDH7, FIP1L1, SH3TC1, MRPS27, FES, NEIL1, ROBO2, ZFP2, TAGLN3, ARVCF, CDH8, ROBO1, ZMIZ1, LRP6, ANO5, NKAIN3, TRIM40, GALC, GLRB, GORASP2, FIGN, PCBP3, P2RX1, TRIM58, PLEKHG4B, SYTL3, GAS7, RHCG, CLDN18, PLCB4, CNTN1, CNNM1, DOK3, ADAM11, GABBR1, CD40, AGTRAP, CLU, SDCCAG8, ALK, DHX16, NOL4, BCR, ADGRL2, NOL4L, MPIG6B, LMNA, CRISPLD1, SLC38A12, MYOZ3, CBFA2T3, INSC, GPM6A, ZNF217, BRDT, GRM7, PPP1R13B, DUSP6, PPP1R1C, RAB37, DNMT3A, RMI2, CD82, AGO2, TNIP2, SPINT2, TMEM108, ERI3, MYOF, GP9, ZNRF3, PPCDC, SLC2A9, RIPOR1, MSRB3, HOXD11, SNTG1, GYPC, MATK, SLC35C1, CREB3L2, HIBCH, SCN4A, MAPK10, TRNT1, PLXDC2, GRID2, SYN2, CBX5, SORL1, PRKD1, NRG1, WNT7B, TGIF1, CFD, INHBB, SMYD3, SHROOM3, VENTX, JCAD, PNMA8A, STX12, PTK2B, GNMT, CDH7, XKR4, GPHN, NRXN3, GFI1, GPR45, WNT5B, AP2A2, NOS1AP, NOD1, HEBP1, NR6A1, LDLRAD4, HTR3A, PALM2AKAP2, ZNF627, ZFP36L1, WBP1L, PRKAR1B, ZNF835, PRKG2, XYLT1, BTBD3, WDR37, SCN3B, IGFBP3, ITGB6, RAD51AP2, SOX1, TBC1D2, CLASP2, ADGRB2, CSMD1, AIFM2, RYR2, OR56A3, UMODL1, ARRDC4, PLA2G7, MAP7, FNIP2, MIGA2, MEOX2, ANPEP, CUL3, CXXC4, PLPPR4, HDAC4, ADGRA3, PFKFB3, EPHX3, CASP10, INKA2, DNAJC6, TRIM27, LAIR1, PPFIA2, GCNT2, CDYL, ENTR1, ARHGAP26, BCL9L, GABRB3, MAL2, NR4A3, GGN, LRP5, SIPA1L1, LBP, ADORA3, PTGFR, SLC48A1, F2R, ITPR1, TRIM29, ATP4B, HK1, PDE4B, CACNB2, EIF4E3, MYO1C, CXCL6, FBP1, ATXN7L1, ZNF572, CCDC57, KSR1, RAB34, WDFY4, MTARC2, DIP2B, IFI44L, NELL1, MAEA, NTM, PRR5, CLIC1, KANK1, POU5F1, PHACTR2, PDE11A, SHQ1, COLQ, NHLH2, NEFL, CLXN, PIEZO2, ZNF691, GFI1B, AKR1D1, REC8, SH3PXD2B, PDE1B, OTX1, GNG7, EBF3, HMGCLL1, IL17RE, RANBP17, ZNF471, TAB2, ARL3, CACNA2D4, GALNTL6, SMARCA2, EPCAM, TRIP10, NLGN1, VGLL3, TMCC1, USP36, GPR160, VGLL4, LAX1, RTN1, DAXX, SYNJ2, CD151, ERC2, SLC35F4, PAK5, SYNDIG1, MNT, SLC38A1, SMAD9, SULT4A1, CACNA2D1, FCRL1, ITGAL, MLLT1, LDLRAD3, TRIM15, SLC23A2, PMFBP1, SLC44A2, CLN8, PITPNM2, CSNK1E, ISLR2, S100A9, FGFR1, SPOCK2, SYT9, SH3BP5L, MTMR7, PREX2, LRRC7, DGKZ, MYB, FCER1G, PRKACB, RGS3, BATF3, SEMA3D, MAG, TMEM130, SCNN1A, TIFAB, AVIL, SLC30A10, ITGA2, CDKL1, SLC12A7, KCNJ15, HHEX, MMP14, OLFM1, ERBB4, L3MBTL4, CXCL2, SLC22A11, BOC, SHANK1, RBM19, KCNE1, PNKD, PARVA, HNF4G, KCNJ6, TGFB1I1, INPP5A, ZC3H7A, RAD54L2, ARNT2, PLCH1, NET1, INPP5B, SHC1, SLC11A2, CMIP, TMEM200B, STON2, SACS, RBPJ, TCF12, TXNRD2, MAP3K20, BCL2, PAX9, DIAPH3, PRKCZ, TNS1, LIMCH1, DPP6, CNTN4, GNGT2, GMPR, FGR, GPR161, RPL3, TMEM268, WEE1, ATP5MC2, SLC39A11, CLNK, HSPA1L, RPS6KA4, MLLT3, TBX1, KAZALD1, MINDY1, NRIP1, TNFAIP8, IKZF4, HEXB, CACHD1, LBX1, KAT6A, NFIX, GUCY1B1, GPR162, SOD3, ANKRD16, RNF180, GRIK4, HLA-E, ANKFN1, ELAVL2, RARA, LHPP, DYNLT5, SALL1, PLPP3, DIPK1A, RBM47, BLM, PRR16, TMEM144, EPHA7, KCNN2, ERICH6B, JUP, CCSER1, SUOX, DPYS, TOX, RXRA, DAW1, ARHGAP24, ADAMTS13, ALDH3B1, ASIC2, SOX11, ADGRV1, CIDEA, SEPTIN10, LMO2, FGF21, FOXG1, KHDRBS2, PRKAG2, SLITRK5, CLSTN1, SPNS3, EYA4, NPAS2, MEOX1, SERTAD2, DLK1, IL21R, CETP, SLC29A3, SWAP70, PBLD, DIP2C, SCARF1, EGLN3, AIF1, STEAP4, HCN1, GRB10, GLP1R, CCDC62, ZSCAN18, IFT140, ZNF69, CUX2, FAM110A, PKP2, SIM2, RAB32, ACVR1B, ARMC2, FAT1, TBC1D16, HTR1B, GP5, MUC19, AMPD2, ZNF667, CUBN, GRIA2, NREP, EFEMP1, LZTS2, CDH3, EHD1, CNKSR3, PTPN5, WNT5A, IPCEF1, RASGRP4, TTC23, BRD4, CDCP1, PRDM16, SLC49A3, MAP1LC3A, FOXL2, UPP2, PI16, SPRED2, UNC79, NOCT, PACSIN2, PHC2, TOX3, RUFY4, ADCY9, RAG1, CGNL1, AGL, NMNAT2, TNIP1, CDH11, GRB7, PTCHD4, GPNMB, MARCHF1, CTTNBP2, C2CD2, TCF15, RBFOX2, NUB1, RNF130, FLT1, OR2I1, PARVB, OSR2, F2RL1, FAM53C, ROBO3, TRH, CTNNA2, NFIC, IRX5, CLEC14A, LYPD6, RUNX2, PLK2, AUTS2, SPEN, VAT1, APCDD1L, NR2E1, SLC15A1, ZNF365, MGAM, YWHAG, TBX5, ASAP2, SGPP2, MKLN1, H6PD, SPSB4, SH2D3C, LIMS1, DUSP26, ZBTB34, QPRT, INPP4A, HS3ST2, MYO5C, MPZL2, C4orf36, ADAMTS20, TPST1, GDNF, NOX4, SORT1, CHAT, MCFD2, JAML, KIAA0930, NHSL1, DAB2IP, CDKN1A, DSC3, NR3C2, SLC45A4, BMF, ERICH1, TENT5A, SEMA6D, SNAP91, GPX3, SNX29, ERG, MEX3A, TRIM9, SYT6, FMN1, PTPRJ, CDH20, GATAD2A, LIMK1, MSRA, SERPINA1, MCIDAS, RASA3, CREB3L4, FPGS, ELMO2, NR4A2, PLD4, TBX15, LMNB2, CXCR4, KITLG, ADAMTS12, SERPINB6, FYB1, MAP2K1, GALNT17, RXRB, ZNF608, SLC5A7, NXPH1, GRIA4, WBP2, RIPOR2, THBS3, MPZL1, POLA2, CYSTM1, SLIRP, ODAD2, OPRK1, DLGAP1, ZIC4, ZNF502, BCAR3, BNC2, TTC28, LGALS2, ABCC5, TTC7A, PWWP2B, KIAA0586, THAP6, DEUP1, LRRC1, CCND2, VWC2, SYT8, IFNLR1, PAX1, GRB2, RCAN2, TSPEAR, SAMD13, ZNF710, NUAK1, MGRN1, NSMF, CBLN1, ELAVL4, TTYH3, DMRTA2, RTN4RL1, PRDM1, CNST, ATXN1, PGK2, GULP1, SLC9A3, SYNDIG1L, RPN1, TNFSF4, TASOR2, GLT1D1, GSE1, GALNT13, RAI1, GPR26, ESRRG, LMX1A, MARCHF8, FOXP1, PTPRG, ALX1, RNF144A, GOLT1A, LRRC4C, PTX4, DDAH2, AVPR1A, ABCG1, CPXM2, RGS12, HPS4, MCCC2, SLC7A2, TNNC2, JARID2, TGFBI, VWA8, MAGI2, COX19, SLC32A1, UTRN, METTL22, NAGK, TSPOAP1, UCP1, DOK2, FGF12, CA10, SYNGAP1, POLE, CNR2, AKAP7, CTNNA1, CD22, NXPE3, TRPM2, TMEM220, CRHBP, ARTN, IL36G, TBXAS1, LIMK2, C1QTNF6, RUNX1T1, COL17A1, SLC6A2, HOPX, PNOC, PIK3AP1, NDUFS2, TRIM2, HTT, WIPI2, FAXDC2, PTPRN2, VSTM1, GALNT5, CTSZ, CCNY, SERTM1, GABRG3, KCNA4, ANGPT1, FAM124B, RNF166, NHERF2, THBD, XXYLT1, MNMIP1, WNT3, FOXK1, ELN, HTR4, PADI2, SEMA3E, SPATA6, NKX2-4, GPD2, TCF24, MTCL1, LY6G5C, MBNL2, CELF5, TSPAN4, KCTD2, STOX2, LCLAT1, VAC14, RNF135, SEPTIN9, PCDH20, OXER1, GUCY1A1, CATIP, TMEM52B, SPG7, GPR55, LZTFL1, ARMC9, PLD2, LTBP1, SYT15, EN1, GNAI1, PHYHIPL, MARK2, SNX27, NPTX2, RUNX3, IL1R1, MFAP4, PHF21B, NOTCH4, STARD13, ADPGK, HK3, ADARB2, FAR2, SLC49A4, NIPAL3, FOXN3, CLVS2, CHLSN, FOSL2, SLCO3A1, NLRP3, SPC24, ARID5B, KCNQ1, BRF1, DNAJC5, CLDN19, SHISAL2B, MED12L, SLFN13, LMTK2, PDE4D, SULT1C4, NPLOC4, ACSS2, SYBU, LAMA1, PAPLN, RALYL, MKRN3, MMP2, CYFIP2, FGD5, WNT2, ELMO1, CLMN, C19orf38, SYNGR1, APBA2, VOPP1, SNX10, HS3ST1, ZEB2, ZNF638, PSMB8, ANK1, ARHGEF10, FLT3, PLEKHA7, TFAP2C, VILL, PPM1M, APOA1, PAQR5, MOV10, SLC20A2, ZNF536, LST1, DAO, AGTR1, LUZP2, GAL3ST3, VMO1, TCF7L2, SORCS1, TNIP3, PGLYRP2, BICD1, IGDCC4, ELOVL6, WRAP73, ZC3H12C, SH3BP4, TREM1, CALCR, TEF, COL16A1, TNFRSF8, CPLX2, AZU1, FBXO16, KLF5, TBX18, RASEF, KRAS, HMCES, TEKT3, BRINP3, SH2D4A, SULT1A1, IL10, ANKRD33, PLOD2, NKX6-2, MYH14, SLC27A2, DPEP1, TLCD5, CPED1, GPC6, VANGL1, TCN1, C1orf162, ECRG4, PPBP, ADRA1D, GRIN3A, CYB5R3, CD3D, PGLYRP1, CSF3R, DLC1, JAM2, GIPR, NPAS3, TAFA2, WDR77, TNS3, NXPE1, SLC17A9, DNAH6, CD59, CHODL, CAB39L, ALKAL1, SCARB2, CLDN15, SOX17, COL1A1, GLI2, MSI2, TRPC4, COL26A1, C11orf21, CTSB, IKZF1, TMTC1, FAM163A, PLXNB1, RIN3, ROBO4, MGST1, LEPR, MYO10, SHANK2, CDK2AP1, SLC16A11, PDGFC, DOCK1, NUDT1, L3MBTL2, TSPAN12, SSBP3, MTA2, SVEP1, SLC6A12, SYN3, CYP24A1, KDR, DNAH12, TPM3, OSCAR, DZIP1L, PLXNC1, ATXN2, ARHGAP22, LDB2, UNC5D, AADAT, SLC2A5, CCDC9B, FAM168A, GPR150, NCOR2, ETS1, ADGRE3, GCNT1, TFAP2A, SLC19A1, CRADD, SORBS3, CREG2, NRXN1, TBC1D5, DNAH14, ICAM2, PLPPR1, SH3RF2, CNTN5, SKIDA1, LCOR, ATE1, CADM1, AMOTL1, GPR25, LMOD1, RNH1, NRG3, ZNF804A, ABR, ZNF385D, ACRBP, SLITRK3, MLPH, ANGPTL4, PODNL1, WIPF3, SLC16A5, MANSC1, LUZP1, GSTA4, DMC1, ZDHHC14, CADPS2, SLC26A8, MIPOL1, ATP11A, LRMDA, COX10, CELF4, RNF220, EGFLAM, GALR1, SLC9A1, FCGRT, PHACTR4, ZNRF1, SYPL2, TMEM39A, SCARB1, TNF, CEACAM21, FUT9, HSPB6, SPHKAP, PRELID3A, SSH2, SLC6A15, GNA15, TMEM266, ELANE, MB, MME, SHISAL1, GHR, CYYR1, KCTD10, HHLA2, NYNRIN, FAM13A, TREML2, IQSEC1, RPH3AL, ST6GAL2, LTA, CHI3L2, VSTM2A, SDHD, LFNG, CDH2, DIDO1, SALL2, LTB4R, AGBL4, KLF6, S100A8, CCDC106, GPR39, TBCD, PARM1, IQGAP3, SAMD14, SLC15A3, LYPD1, PRKRIP1, TRAK1, PRDM13, ETV7, MAML3, GPR139, PCNX2, RAB13, LRP1, FCRL3, TRIO, LRRC27, SKI, LITAF, SRD5A2, BCAS3, ANKRD17, NYAP1, HHIPL1, SCAMP4, GABRR1, TMEM171, ABLIM1, FFAR2, PIK3CD, SLC35D2, MUC21, CCDC33, ZIC1, NFAM1, RTN4, TTC6, NPY1R, CD247, ANP32A, GAB1, RIPPLY2, GRIK1, DPYSL3, HPGDS, NAV1, MKNK2, CELA2B, CBLN4, MAP1A, OPA3, HSP90AA1, CDH5, ZSCAN1, CCDC149, SCGB3A1, RASSF5, GPRC5C, EPHA6, GPR12, DCLRE1A, R3HDM1, PDE1C, SMARCAL1, MSX2, AREL1, RNF214, EHF, IQCE, CYP2S1, DNAH9, SBNO2, SLFN12L, LATS2, ARMH1, ADGB, ZNF366, ATOH1, CD300A, HRH1, MAN1C1, SLIT2, SLC24A3, ARHGEF25, POU2F1, GFOD1, CCDC178, TRIM13, PLSCR1, WDR72, TGM7, MGA, PDZRN4, CAPG, B4GALNT2, NXPH4, TNK1, LTB, IL17D, MAP7D1, CASP6, CUX1, ST8SIA1, TKTL2, RERE, CLEC4A, HNRNPU, KCNK2, CTNNBIP1, OBSL1, ASCL4, EAF2, SLC25A25, C22orf15, RASL10B, UBE2Z, TEX30, TRABD2A, RSPO2, UNC80, LGALS12, NCAM2, PDXK, DRD2, ADAP2, IRS2, ZNF787, SLIT3, SPI1, EFNA5, CLRN3, HMBOX1, RNF175, IRF5, ZBTB4, MEGF10, TG, AKAP19, CADPS, FBXL7, IL1R2, SEMA3C, WWOX, ADGRL3, ACOT11, CAT, SPOCK3, MS4A3, EFEMP2

Column: Table1.XLSX-S21_DMR_Hispanic_Latino_CpG-Unnamed_8
Caption: Click here for additional data file
Genes (9): RAB32, KCNIP4, PTCHD4, HOXD8, GALNT17, PHYHIPL, TREML2, HPS4, UNC5C

Column: Table1.XLSX-S22_DMR_DMF-Unnamed_13
Caption: Click here for additional data file
Genes (930): FCER1G, CCDC9B, SLC28A1, NFAM1, RNF214, CERKL, ADCY6, RALGDS, DGKZ, CD22, EVA1C, ZNF790, MKNK1, FOXG1, CREB5, PRKRIP1, ZCCHC14, KMT2A, MARK2, LHPP, LSM2, LRP6, SLC25A46, CAMKK1, GNG7, GRIK4, SLFN13, PLXNB1, FBXO39, DNMT3A, TTYH3, MPP7, GNAO1, WEE1, MYO7A, SMAD9, S100A4, TKT, CLDN15, ZNF835, TMEM9, MATK, SIM1, ACVR1B, MCF2L, ZNF827, HSPB6, WWOX, ZNF365, BMF, HSPBP1, PPHLN1, NET1, RING1, CAPG, SAMD13, SLC30A10, SLITRK3, GNB4, IFT140, KCNA3, RPTOR, CLEC14A, C4orf17, PCSK9, TOR4A, FMN1, NKX3-2, UGGT2, CLYBL, NFATC2, GALNT5, NPAS2, SIGLEC10, ZNF691, GGN, NSMF, MCCC2, DIDO1, RASGRP4, ANK1, PTGS1, CNST, CHRNA7, DNAJC6, CDH8, ARPP19, OGDH, ZFP90, FAM89A, CNR2, LDB2, ZNF627, SIX2, ELMO1, TMEM121, MYO3B, RUNX3, NHSL1, SLC8B1, IPCEF1, EGLN3, ATP4B, TRIO, VOPP1, AREL1, PWWP2B, TCEANC2, FCER2, TGFBI, RYR2, NEK5, HSP90AA1, MMP14, GSTA4, ARMC9, ANXA4, ADORA3, TMEM273, GPHN, HGSNAT, MANSC1, DNAJC18, GAL3ST4, MPRIP, CKAP4, PSORS1C1, TGFB1I1, HMBOX1, TMIGD2, ADGRE3, FAN1, L3MBTL2, FXYD4, MCTP1, SLC2A9, SLC49A4, GPRC5B, TOX, CAPN8, THAP6, DOK3, CBLN4, ZBTB32, PRKAR1B, CDK2AP1, TBC1D5, UBXN2A, GIPR, ZBTB34, SERPINB11, ASAP2, NYAP1, PITPNM2, IRX2, LTB4R, CREBBP, LGR4, LUZP2, C16orf95, ZNF608, LUZP1, LDLRAD4, ETS1, PDHX, POU2F1, PSMB8, SUOX, SSBP3, AMDHD1, PLXNC1, BRME1, GOLPH3, KDM4B, ITGAE, CD34, RHBDL3, CORO1B, DHRS9, INPP5F, RASSF1, WSB2, NIPAL3, HHLA2, BATF3, SVEP1, GK2, SERTAD2, NMNAT2, MAP2K1, ADHFE1, ANPEP, FGR, PI16, SLC25A20, ARHGAP26, ZNF710, PRDM1, MOV10, CD200R1, CYTL1, ATP5MC2, PLAT, CDKL1, HLA-B, SCN5A, CBFA2T3, GSKIP, CBX2, TSPAN4, RAC1, HOXA7, BCL11A, PRKCZ, IRF6, AFF1, SLC26A8, ADAM19, CEACAM21, AGAP1, GPC6, HHEX, RPS6KA2, ATE1, MRPS27, PDE11A, NOTCH1, SLC15A3, RAPGEF1, OTX1, ZIC1, SLC16A14, HTR1B, PAPSS2, LCOR, MAST3, KLHL33, NOS1AP, AKAP7, TNS3, GRAMD4, PACSIN2, ABCC5, B3GALT4, TRIM29, MTUS1, ZBTB18, BBX, INAVA, OXSM, APOBEC3G, KAT6A, ASIC2, WRAP73, RTN4, SKI, LRRC4C, SPMIP6, BCL2, SYNGAP1, PJVK, VPS13C, VAV2, ELAVL2, PIK3AP1, CXXC5, ST6GAL2, KCTD5, CSF3R, CTSZ, PATL2, TNIP3, HTR1E, FCGRT, PRF1, ZNF831, ST8SIA1, IL5, EFEMP1, GPX3, PDE2A, CEP170, AXIN1, MEIS1, BIK, SETD5, RERE, IRX1, CCNG2, PLCH1, PPM1L, ATXN7L1, HOPX, GNAS, ISL1, ZMIZ1, DNAJB6, RAI1, BMPR1B, PDXK, ZBTB38, RGS3, ARHGEF7, JARID2, MGRN1, CIDEC, EPHX3, SRSF3, ITGB6, ZBTB46, ZFP2, PIEZO1, ACSS1, CHODL, LIPA, PLEKHA2, BLK, SIGLEC15, GLB1L3, SLC16A5, CD82, KIAA0513, PDE4DIP, LRATD1, SKIDA1, TLE2, NCAM2, WNT2, PLOD1, ZNF454, MPZL1, RAB34, TERT, LOXL1, MAML3, CIAO3, RCAN2, DAB2IP, NRIP1, NOL4L, SDF4, TBC1D31, CD79B, ADCY5, RNF149, RNF216, TM4SF4, SPOCK2, TMCC1, SUSD1, TREML2, PARVG, DPEP1, IL1B, DPP10, KLF6, GSN, LSP1, VPREB1, GALNTL6, KCNQ1, INPP5A, ZAP70, MAPK10, ARHGAP15, FOXN3, ZNF217, RPS15A, RBM47, COL16A1, MKLN1, CASP10, PXN, TAGLN3, SEMA3D, MSX2, DAGLB, RAB26, FAM53C, BEND7, WDR25, TBX15, CRAMP1, GALNT1, CD6, VMO1, GPR25, BARD1, EML1, HMCN1, ASAP1, CHN2, ENOX1, TAB2, MTHFD1L, LRMDA, CHL1, TTC7A, CUX2, LRRC47, ZNF502, DIAPH3, TTL, MTARC2, RANBP17, ZC3H12C, SLFN12L, D2HGDH, UTRN, WDR37, TULP4, LAX1, MCFD2, PODN, LMO2, MICAL2, KHDRBS2, HSF2BP, TRIM54, MYLK3, MPIG6B, RNF217, ANKRD11, DOCK1, HPGDS, WDFY4, HCN1, HIBCH, MCIDAS, CCND2, FAM13A, DUSP6, HIC1, UGP2, GABRR1, ZNF148, SCAMP4, LRP5, PHC2, LIMS1, GSE1, SLC24A4, ACKR3, PAQR5, GAS7, LITAF, ZNF471, MYT1L, APBB1IP, PLPP3, DOCK2, ITGA11, FAM124B, NIBAN1, HSD17B8, RPL13, USO1, CCDC106, CTSB, FMNL2, RAB13, TRIP13, PRCC, IQCE, DLGAP1, EHF, USP7, UNC5B, GPRIN3, MBP, MAP7, CNTNAP2, NR1H3, CLASP2, PIK3R6, C1orf162, TMEM220, FABP5, NRXN1, PAPLN, RAP1GAP2, TNKS, OSR2, SLC13A5, GRM7, LIMK2, NKAIN3, TAX1BP1, CCDC12, RPS18, PLXND1, TNK2, GCNT1, CUX1, BRF1, ITPR3, HCN2, SLC11A2, BCAM, ITGAL, STK39, CARS2, SEMA4A, SUB1, CTNNBIP1, CCDC80, RAB32, ALPK3, LZTFL1, LRRN2, CLEC4A, ZCCHC24, TRAK1, SHOX2, ANO5, HS6ST1, GRIK5, PFKFB3, RUNX2, CBX5, PCSK6, MNT, RASL10B, WIPI2, RGS6, TSPOAP1, BOC, NSD1, CLMN, CDYL, SH3PXD2B, RWDD2A, DRC9, HPS4, KANK3, MYO1C, TC2N, VGLL4, UBE2Z, EYA4, CLNK, MOK, ARID5B, NR6A1, MAPK4, ACOT7, SLC20A2, CORO1A, CDCA7, SEMA4B, VAC14, HMCES, IGSF3, CXCL6, AGO2, RPL8, PHACTR4, PSMB9, SHH, ARMC2, CYYR1, F2RL1, HLA-E, OR13A1, SYVN1, PDE7B, AHNAK2, RNF130, NR4A3, MAD1L1, RFX1, FAM222B, FOXM1, NDRG3, GALNT17, NOP56, FGG, GCNT2, SPINK5, TNFSF4, ARL11, CASP6, KCNA4, GCSAML, ACRBP, KLHL29, PTPRC, PDE10A, ADAP2, TMT1A, TNXB, FAM110A, STARD13, TMEM266, HDAC4, ODAD2, TNF, GUCY1B1, GGTA1, AMPD2, CAMK2A, THSD4, ANKS6, SPEN, PISD, PDE1B, SLC12A5, MEOX1, PPARA, RBM20, TMC8, TLCD5, RBPJ, RPL12, RTN1, SIAH2, CERK, RHBDF1, NXPH4, UBE2E1, EPHA6, SPI1, MKRN3, DNMT3B, NYNRIN, GMPR, SPINK2, EFCAB12, RASGEF1B, ITIH1, SWAP70, ZSCAN1, CCDC150, SSH2, SLC5A5, ADAM12, TLCD3A, FRMD4A, PRKCA, ARHGAP23, CADPS, AVPR1A, WHR1, ADGRG3, ERICH6B, SLC27A2, MINDY3, MAN1C1, AIF1, SAMM50, IL16, HAAO, CYFIP2, ATP10A, PRDM16, KLF5, KAZALD1, QSOX2, ILDR2, IL36G, RAB27A, SIRPB2, NPL, TNFSF13B, ZNRF3, PHYHIPL, PTPRM, GALR1, CAMTA1, PLA2G4E, UNC5D, CYB5R3, FCMR, GAL3ST3, F2R, EHMT2, ANKRD33B, PYHIN1, IKZF1, SLC7A5, KNDC1, AGAP3, IL4I1, FIP1L1, ACBD4, B3GNT9, PRR5L, NCOR2, ZDHHC14, CLIC5, GABRG3, MYOZ3, FASLG, KANK1, ARHGAP22, SGMS1, TNIP2, SIPA1L3, ERCC5, XYLT1, CTNNA1, SH3RF2, NPR3, RIPOR1, FGF1, TGFBR3, PIM3, KCNN4, S100A9, SH3BP4, ADGRE1, GRIK1, HTR3A, ITPKA, CLU, LHFPL2, NSFL1C, UEVLD, CD86, DMRTA1, ZNF135, LYRM4, GRB7, FAR2, AIP, GPRC5C, TRIM2, TBC1D16, RARA, SLCO3A1, OR2H1, ADD1, EHD4, SCARB2, RRM2, PDE4D, PSEN2, ECRG4, SH3BP1, TBCD, WNK2, ADAMTS12, NMBR, PCNX2, SMAD3, P2RX1, IL1R2, DPP6, GPR137B, CLXN, SFMBT2, PIAS1, SLC29A3, LGALS12, FLRT2, KMT2D, SH3BP5L, WHRN, ROBO4, SH3TC1, ZNF574, RBL1, ADGRB2, RNF220, MINDY1, DNAJA4, NFIX, ZNF385D, TRIM9, CTLA4, BTBD3, KLHL26, CDH7, ATP6V0A1, DIP2B, SASH1, LRRFIP1, INPP5B, IKZF4, SCARB1, PARM1, GNA15, USP36, GPD2, CSRP3, SMARCAL1, PLTP, ZNF704, LPAR1, FOXI2, SIX3, RIN3, CHD9, PGLYRP2, EXOC2, CAB39L, TNFRSF1A, CRMP1, IFFO2, LTBP1, KSR1, VSTM2A, SLC49A3, SLA2, GPR160, SHQ1, PHACTR2, KIAA0930, WBP1L, FAAP100, GALNT13, AOX1, SIAH3, CNOT2, GALNT14, LY9, HGF, ZNF787, NLGN1, FYB1, SYNGR1, SLC45A4, CHLSN, FAXDC2, PRR5, MARCHF1, IL32, ACSS2, R3HDM1, PDE6C, SYTL3, HAPLN1, SETDB2, BNIP2, PAX5, POU5F1, RPL3, FSIP1, UCN3, SULT1C4, SORBS2, NPLOC4, SLC23A2, ADAMTS13, NRP2, ACVR1, PODNL1, PRPF40A, SKIC2, TMUB1, TMEM108, ESR1, YWHAG, SPOCK1, TMEM63C, LAIR1, DOK2, PARVB, TIGIT, ARHGEF11, H6PD, RNF180, NKX6-1, NSMCE1, NAV2, RUNX1T1, C19orf38, COX10, CACNA1G, NDNF, LTBP3, EEF2, DIP2C, TMEM144, EAF2, HK3, SLC48A1, SPG7, EPM2AIP1, MPZL2, SNX24, FIGN, LY6G5C, PRRT4, ETV6, PPM1J, TRIM13, NR4A2, IL15, TGIF1, NLRP3, DHTKD1, CLIC1, RNF166, VWA8, PLEKHA6, ZNF521, SLC43A2, DRC1, MAP1A, TG, LONRF2, CHI3L2, MNX1, TBCA, ANTXR1, TRIP10, ZNRF1, PNMA8A, ABR, TBC1D22A, FES, CLDN19, ZBTB16, PYGL, CTBP2, HTT, IFNLR1, TTC28, SNX10, NR2E1, CD2, CTNNB1, ANP32A, EBPL, TAMM41, CD247, CCDC62, AHNAK, MFAP4
